Gene lists read by software from the paper's tables and supplementary files (Rummagene). Names were converted to human gene symbols, whatever the organism studied; row order is not kept.

Genes (79): CXCR5 PHLDB1 L1CAM BACH2 PPP2CA TRAF6 TYK2 PXK YDJC RAD51B IL10 TNFAIP3 ULK3 FAM167A ETS1 TLR7 CCL22 IKBKE PTPN22 WDFY4 FCGR3A IRF5 IRF8 TASL SPP1 SH2B3 NAA10 TNFSF4 ANKS1A JAK2 LYST CTLA4 IRAK1 ALOX5AP IFIH1 NRXN1 TNPO3 CD40 BLK RNASEH2C TMEM187 CSK ARID5B LBH ATXN1 JAZF1 DOCK1 ZFP90 GPM6A BANK1 AHNAK2 TNIP1 SLC15A4 MECP2 HCFC1 IRF7 IKZF1 PLD2 IKZF3 CD44 CFB NADSYN1 STAT4 GTF2IRD1 IL6 MBL2 MYNN UBE2L3 ITGAM IL12A HLA-G BLTP3A PTPRC FCGR2B ATG16L2 IKZF2 FCGR2A CD80 TMEM39A
Column: cep-2020-00633.nxml--Gene
Caption: Noteworthy genetic variants in SLE and their functions are summarized in **Table 2**  Noteworthy genetic variants and their functionsABHD6-PXKAHNAK2ALOX5APANKS1AARID5BATG16L2ATXN1BACH2BANK1BLKCCL22CD40CD44CD80CFBCIITA-SOCS1CSKCTLA-4CXCR5CXorf21DOCK1ETS1ETS1-FLI1FAM167AFCGR2AFCGR2BFCGR3AFCHSD2-P2RY2FLJ25996GPM6AGTF2IRD1GTF2IRD1-GTF2IHCFC1HLA-DR3HLA-DR11HLA-DR2HLA-GICAM1–ICAM4–ICAM5IFIH1IKBKEIKZF1IKZF2IKZF3IL-10IL-12AIL-21IL-21RIL-6IRAK1IRF5IRF7IRF8ITGAMJAK2JAZF1L1CAMLBHLPP-TPRG1-AS1LRRC18-WDFY4ALYSTMBL2MECP2miR-146aMYNNNAA10NADSYN1Near-VCX2NRXN1OPNPHLDB1PLD2PPP2CAPRDM1-ATG5PTPN22PTPRCPXKRAD51BRNASEH2CSH2B3SLC15A4SMG7-NCF2STAT4TCF7-SKPTLR7TMEM187TMEM39ATNFAIP3TNFSF4TNF-αTNIP1TNPO3TRAF1-C5TRAF6TYK2UBASH3aUBE2L3UHRF1BP1ULK3VDRrWDFY4YDJCZFP90

Paper: PMC8103040
